Paper: PMC2912350
Source: Rummagene, which extracts columns of genes from supplementary tables. Genes are given as human symbols even where the study used another organism, and not in the table's order.

Column: zmk2639.nxml--Primer_name
Caption: was amplified with specific primers and Taq polymerase (Invitrogen). Primer sequences are provided in **Table 1**  PCR primersAC1AC2AC3AC4AC5AC6AC7AC8AC9
Genes (9): ADCY1, ADCY2, ADCY3, ADCY4, ADCY5, ADCY6, ADCY7, ADCY8, ADCY9
